Paper: PMC10924921
Source: Rummagene, which extracts columns of genes from supplementary tables. Genes are given as human symbols even where the study used another organism, and not in the table's order.

Column: 41467_2024_46422_MOESM1_ESM.pdf-0-Unnamed_0
Genes (30): ATM BAZ2B CARM1 CENPQ CHD7 EIF4A1 EP400 FBL H4C16 HDAC4 HDGF HMGA1 IGHMBP2 NCOA6 NOP2 PARP1 PARP10 PRDM4 RCOR1 RPS6KA4 RSAD1 SAP30 SKA1 SMARCA1 SMARCD1 SP140 SSRP1 TBL1X USP7 WDR5

Column: 41467_2024_46422_MOESM1_ESM.pdf-1-CBX7
Genes (24): AEBP2 BRD7 CBX3 DDX60L DHX58 DPY30 DTX3L DZIP3 EP400 H2AZ2 HP1BP3 ING4 KAT2B MTF2 NBN PARP14 PARP9 PHF1 PHF12 SP100 SP110 SP140L ZCWPW1 ZMYM6

Column: 41467_2024_46422_MOESM5_ESM.xlsx-Sheet1-Unnamed_0
Genes (171): AARS1 ABCB10 ABCB6 ABCB7 ABCC1 ABCC10 ABCC2 ABCC3 ABCC4 ABCD3 ABCD4 ABCE1 ABCF1 ABCF2 ABCF3 ACACA ACACB ACLY ACTR2 ACTR3 AFG3L2 AHCY AK1 AK2 AK3 AK4 AK5 AK7 ALDH16A1 ALDH18A1 APRT ASS1 ATAD1 ATG7 ATIC ATP5F1B CCT2 CCT3 CCT4 CCT5 CCT7 CCT8 CHD8 CLPB CLPX CMPK1 CNP COASY CPS1 DCTPP1 DDX18 DDX21 DDX28 DDX39A DDX3X DERA DHX15 DHX36 DNAH8 DYNC1H1 ENPP1 EPRS1 FDPS GART GATB GET3 GMPS GSS HARS1 HDDC3 HNRNPU HPRT1 HSPA1A HSPA2 HSPA5 HSPA8 HSPA9 HSPD1 HYOU1 IDI1 KARS1 LIG1 LONP1 MCCC1 MCM4 MCM6 MDN1 ME2 MMAB MTHFD1 MTHFD1L MVK MYO1E NADK2 NADSYN1 NARS1 NDUFA10 NME3 NMNAT3 NMRK1 NOP2 NSF NT5E NTPCR NUDT1 NUDT2 NUDT7 NVL OLA1 PAICS PC PCCA PDE12 PEX1 PFAS PFKFB2 PFKM PGK1 PMS2 PMVK POLR3A PPCS PRKAG1 PRKAG2 PRPS1 PSMC1 PSMC2 PSMC3 PSMC4 PSMC5 PSMC6 PSMD9 RAD17 RBKS RFC1 RFC2 RFC4 RFC5 RFK RUVBL1 RUVBL2 SKIC2 SLC25A24 SMC1A SMC3 SMC4 SNRNP200 SPG7 SUCLA2 TCP1 TK2 TOR1A TOR1B TOR3A TOR4A TRAP1 TRMU TTL TTLL12 UBA1 UBA2 UBA3 UBA5 UBA6 UPF1 VCP VWA8 XRCC3 XRCC5 XRCC6 YME1L1

Column: 41467_2024_46422_MOESM6_ESM.xlsx-sgRNA-Unnamed_0
Genes (8): CARM1 EIF4A1 EP400 NCOA6 PRDM4 SMARCD1 USP7 WDR5

Column: 41467_2024_46422_MOESM8_ESM.xlsx-Figure_S3-Unnamed_1
Genes (74): BATF2 BST2 BTG1 C1R CASP3 CCL2 CCL5 CD274 CD38 CD40 CD74 CFB CFH CMPK2 CXCL10 CXCL11 CXCL9 DDX60 EIF4E3 EPSTI1 FAS HERC6 ICAM1 IFI35 IFIT2 IL15 IL15RA IL18BP IRF1 IRF7 IRF8 ISG20 ISOC1 LCP2 MT2A MTHFD2 MX1 NAMPT NFKBIA NLRC5 NMI NOD1 OASL PARP12 PARP14 PIM1 PLA2G4A PLSCR1 PNP PNPT1 PSMB10 PSMB8 PSMB9 PTGS2 PTPN1 PTPN2 PTPN6 RNF31 RSAD2 SAMHD1 ST3GAL5 STAT2 TAP1 TAPBP TNFAIP2 TNFAIP3 TNFAIP6 TNFSF10 TRAFD1 TRIM14 TRIM21 UBE2L6 WARS1 XAF1

Column: 41467_2024_46422_MOESM8_ESM.xlsx-Figure_S7-Unnamed_17
Genes (359): AAK1 ABL2 ACVR1 ACVR1B ACVR2A ACVR2B ACVRL1 AKT1 AKT2 AKT3 ALK ANKK1 AURKA AURKB AURKC AXL BLK BMP2K BMPR1A BMPR1B BMPR2 BMX BRAF BRSK1 BRSK2 BTK BUB1 CAMK1 CAMK1D CAMK1G CAMK2A CAMK2B CAMK2D CAMK2G CAMK4 CAMKK1 CAMKK2 CASK CDC42BPA CDC42BPB CDC42BPG CDK11A CDK11B CDK13 CDK14 CDK15 CDK16 CDK17 CDK18 CDK2 CDK3 CDK4 CDK5 CDK7 CDK8 CDK9 CDKL1 CDKL2 CDKL3 CDKL5 CHEK1 CHEK2 CHUK CILK1 CIT CLK1 CLK2 CLK3 CLK4 COQ8A COQ8B CSF1R CSK CSNK1A1 CSNK1A1L CSNK1D CSNK1E CSNK1G1 CSNK1G2 CSNK1G3 CSNK2A1 CSNK2A2 DAPK1 DAPK2 DAPK3 DCLK1 DCLK2 DCLK3 DDR1 DDR2 DMPK DSTYK DYRK1A DYRK1B DYRK2 EGFR EIF2AK1 EIF2AK2 EPHA1 EPHA2 EPHA3 EPHA4 EPHA5 EPHA6 EPHA7 EPHA8 EPHB1 EPHB2 EPHB3 EPHB4 EPHB6 ERBB2 ERBB3 ERBB4 ERN1 FER FES FGFR1 FGFR2 FGFR3 FGFR4 FGR FLT1 FLT3 FLT4 FRK FYN GAK GRK1 GRK2 GRK3 GRK4 GRK7 GSK3A GSK3B HASPIN HCK HIPK1 HIPK2 HIPK3 HIPK4 HUNK IGF1R IKBKB IKBKE INSR INSRR IRAK1 IRAK3 IRAK4 ITK KDR KIT LATS1 LATS2 LCK LIMK1 LIMK2 LRRK2 LTK LYN MAK MAP2K1 MAP2K2 MAP2K3 MAP2K4 MAP2K5 MAP2K6 MAP2K7 MAP3K1 MAP3K10 MAP3K11 MAP3K13 MAP3K15 MAP3K19 MAP3K2 MAP3K20 MAP3K3 MAP3K4 MAP3K5 MAP3K6 MAP3K9 MAP4K1 MAP4K2 MAP4K3 MAP4K4 MAP4K5 MAPK1 MAPK10 MAPK15 MAPK3 MAPK7 MAPK8 MAPK9 MAPKAPK2 MAPKAPK5 MARK1 MARK2 MARK3 MARK4 MAST1 MATK MELK MERTK MET MINK1 MKNK1 MKNK2 MST1 MST1R MTOR MUSK MYLK MYLK2 MYLK4 MYO3A MYO3B NEK1 NEK10 NEK11 NEK2 NEK3 NEK4 NEK5 NEK6 NEK7 NEK9 NIM1K NLK NTRK1 NTRK2 NTRK3 NUAK1 NUAK2 OSR1 PAK1 PAK2 PAK3 PAK4 PAK5 PAK6 PDGFRA PDGFRB PDPK1 PHKG1 PHKG2 PI4KB PIK3C2B PIK3C2G PIK3C3 PIK3CA PIK3CB PIK3CD PIK3CG PIKFYVE PIM1 PIM2 PIM3 PIP4K2B PIP4K2C PIP5K1A PIP5K1C PKMYT1 PKN1 PKN2 PLK1 PLK2 PLK3 PLK4 PRKCD PRKCE PRKCH PRKCI PRKCQ PRKD1 PRKD2 PRKD3 PRKG1 PRKG2 PRKX PTK2 PTK2B PTK6 RAF1 RET RIOK1 RIOK2 RIOK3 RIPK1 RIPK2 RIPK4 ROCK1 ROCK2 ROS1 RPS6KB1 SBK1 SGK1 SGK2 SGK3 SIK2 SIK3 SLK SNRK SRC SRMS SRPK1 SRPK2 SRPK3 STK10 STK11 STK16 STK17A STK17B STK24 STK25 STK26 STK3 STK32A STK32B STK32C STK33 STK35 STK36 STK38L STK39 SYK TAOK1 TAOK2 TAOK3 TBK1 TEC TEK TESK1 TGFBR1 TGFBR2 TIE1 TLK1 TLK2 TNIK TNK1 TNK2 TNNI3K TRPM6 TSSK1B TSSK3 TTK TXK TYRO3 ULK1 ULK2 ULK3 VRK2 WEE1 WEE2 WNK1 WNK2 WNK3 WNK4 ZAP70
